Paper: PMC9247349
Source: Rummagene, which extracts columns of genes from supplementary tables. Genes are given as human symbols even where the study used another organism, and not in the table's order.

Column: fgene-13-926122.nxml--Gene
Caption: (AIC) value is used for further analysis by multivariate COX regression with LASSO penalty (**Table 1**)  Details of features selected by the multivariate Cox proportional hazard regression model with LASSO penaltySTAT3SEMA4FGREM2MDKSREBF1
Genes (5): SEMA4F STAT3 SREBF1 GREM2 MDK
